Source: Rummagene, which extracts columns of genes from supplementary tables. Genes are given as human symbols even where the study used another organism, and not in the table's order.

Genes (159): GGA1 PDCD6IP EFR3A BTBD1 ATP2A2 MYOZ1 ATP6V0D1 CD52 ATP6V1C1 SLC25A46 CDS2 MFN1 SLC6A7 IARS2 SNX1 KCNJ5 CAMP SPG21 VTI1B ALG9 HADHB SLC38A7 MYO15A KCTD5 ALDH9A1 CYFIP1 UCP3 LAIR1 WDFY3 GABARAP ARHGEF11 MS4A4A MARCO SLC39A1 AKR7A2 TBC1D9B CEPT1 LONRF3 IFNAR1 ACSM5 VSIG4 GORASP1 MSR1 ATP6V0A1 COMMD9 SNX3 ANKFY1 PEX19 TREM2 NCKAP1L SNX5 CCDC85C TNFSF14 HPS1 LAMP1 KCNK13 BCAP31 STX18 CANX VPS35 FH FDX1 TMEM70 VPS53 OS9 SLC31A1 POGK SCAMP2 ANXA11 GUCA1A UGP2 ZC3H3 TFEC MMP19 WASHC5 SDCBP PDE1B CD63 TSPO TPP1 PLEKHM2 FLT1 TMEM9B AGGF1 CERT1 HEXA TMEM184C ADCY3 VPS35L NOP10 ADAMDEC1 CARD14 ADRA2B CCDC88A FGR EXOC1 HEXB RIN2 LILRB4 OSBPL11 ACP2 FKBP15 SMG5 ARMH3 BAIAP2 SDS PICK1 DHX57 ELK1 IPPK GLB1 SLC9A6 ARFGEF2 NAGPA S100A6 NDUFB1 CLCN7 TAF10 LILRA2 ABCD1 CD81 MYO9B HAMP SLC6A12 SLC25A24 ATP6V1D HS3ST2 HSPH1 ALK XPNPEP2 GSTO1 ANGPT4 P2RX7 SLAMF8 ARSB KCNJ1 AP1B1 NFS1 ZNF219 GPD1 SLC66A1 MRM1 DNASE2B ZCCHC4 SNX2 SNAPC2 ITGAX USF2 UNC50 DNASE1L3 AQP8 FTL PABPC4 NCAPH STX4 MTMR14 UBXN6 NPR1 TMED5
Column: mmc3.xlsx-Other_monocyte_program-Unnamed_5

Genes (48): XAF1 RTP4 PARP11 STAT3 CD40 CXCL10 KIAA0040 APOL1 ISG20 PSME2 USP18 IL15 MX1 IFIT5 ZC3HAV1 TRAFD1 PSMB9 OAS1 SCO2 OAS3 VAMP5 IL15RA AIM2 TNFSF10 RSAD2 SP110 STAT1 UBE2L6 IFIT2 STOM ISG15 PPA1 LIMK2 APOL3 IRF1 TRIM21 PSME1 TAP1 TYMP IFIT3 PSMB10 CXCL9 PML OAS2 KARS1 IFI35 APOL6 SFT2D2
Column: mmc3.xlsx-Other_monocyte_program-Unnamed_7

Genes (136): LONP2 TCN2 CIZ1 TAF6L RPL24 PAN2 CCL13 RPS15A GNPDA1 SENP3 ANXA4 UGP2 MLXIP BLTP3B INPP5A SPG7 FRMD4A PLIN2 AMY1A CLK2 SNX1 IL17RB UAP1L1 NXF1 DVL2 CDC25B L3MBTL1 MAST3 SLC9A8 F13A1 SETD4 PBLD GAB2 RPL10 PLXNA1 ZNF266 WDR19 BRD1 RALGDS STK38 RPL6 PPFIBP2 NACA POGLUT1 ITPR2 KLHDC2 ARHGAP26 RACK1 FADS1 ZBED1 HEXA MID1 RNF216 EEF2 CHN2 SLC25A6 EZH1 SLCO4C1 OSBPL3 ZNF248 GOLGA1 RPL15 MFNG CHKA ATP8A1 NDUFAF7 CDK12 CD209 RPS21 ZNF133 MR1 TRAF5 ZNF331 TTC31 CCDC93 NARS2 MS4A6A SENP6 EIF3L FZD2 ZNF141 CLEC10A RPL9 FAM193A ENOX2 ZNF573 NDUFB8 TLR5 APPL2 AKAP17A GOSR2 MAOA CAMK1D CLCN6 DFFB HMBOX1 IQCK SLC26A6 GLB1L HNRNPA1 PCSK5 MKKS NOL8 DIDO1 NPEPPS SMIM7 ZNF23 ARL4C SPATA7 CCL18 TMT1A SCARB1 ELL3 DIS3 CPVL RPS16 IFFO1 MDC1 ITSN1 RAPGEF6 SDR39U1 CTTNBP2NL TRIM44 SYT17 RPL14 ZNF589 DACT1 ANKHD1-EIF4EBP3 UBL3 ENTR1 RAMP1 USE1 DNASE1L3 RPL17 SUGP2 RPL22
Column: mmc3.xlsx-Other_monocyte_program-Unnamed_8

Genes (52): RPS13 RBP7 GSTP1 TYMP PYCARD RPL39 CSTA NICOL1 MPEG1 TYROBP FCN1 S100A10 CTSB VIM RPL8 MS4A6A ASGR2 RPL7 RPLP2 S100A4 FAU CST3 CD14 LGALS1 APLP2 CTSS RPL28 TMSB10 KCTD12 ELOB RPLP1 BLVRB PLBD1 FTL TNFAIP2 RPL37A RPS24 AIF1 RPS8 VCAN RPL22 S100A6 ATP5F1E SAMHD1 GRN RPS28 MT-ND1 RPS26 FOS ATP5MC2 LYZ CD36
Column: mmc3.xlsx-Other_monocyte_program-Unnamed_10

Genes (16): IER3 TNFAIP6 ACTN1 ALDOA RTN4 FTH1 CD52 SLC2A3 SOCS3 ANXA5 INHBA ITGA5 HBEGF GAPDH PHLDA1 ABL2
Column: mmc3.xlsx-Other_monocyte_program-Unnamed_12

Genes (98): ATG3 PROK2 ARG2 RETNLB ELP1 TARM1 YPEL3 ATP11B SELPLG UPP1 TSPO CXCR2 LILRB4 IL4R GLIPR2 H2BC10 GSR RND1 OSM SKAP2 CSTA JAML FABP5 TXN ADIPOR1 MXD1 ATP6V1G1 CSF3R C19orf38 SFXN5 STK17B JUNB FCGR2A IGFBP6 LRG1 TACSTD2 SLC40A1 TALDO1 C5AR1 RGS3 CYP4F2 RESF1 IL1B IFITM1 SIGLEC12 MSRB1 BTG1 MYD88 IER2 STEAP4 SELL IFITM2 CD84 MAP1LC3B S100A6 PLA2G7 CLEC4E SNAP23 RNF149 CD14 UBB DUSP1 GRINA CDKN2D PICALM IER3 CDK2AP2 EIF4EBP1 CTSD NPL FBXL5 ALOX5AP C19orf12 SLFN12 MTUS1 GCNT2 IL36G CXCL1 CCR1 S100A11 SEPHS2 PPT1 GDA ZYX SRGN SOCS3 LMNB1 CD33 GPCPD1 ASPRV1 HP HBA1 CLEC4D HBB FGL2 LITAF TPD52 HDC
Column: mmc3.xlsx-Other_monocyte_program-Unnamed_14

Genes (11): CCL3 CXCL12 CXCL16 CXCL9 CXCL10 CCL17 CXCL11 CCL4 CCL5 CCL2 CCL21
Column: mmc3.xlsx-Other_DC_program-Unnamed_1

Genes (12): IDO1 CD274 HLA-E HLA-G TGFB1 IL10 LGALS9 CD80 CD86 CCL22 PDCD1LG2 TGFB2
Column: mmc3.xlsx-Other_DC_program-Unnamed_2

Genes (351): UPF2 BIRC5 NUBPL NAPSA GMPR ZBED3 CPNE3 EPS8L2 NUSAP1 TRIP6 AGPAT1 CSKMT HACD2 ZWINT FARS2 THRB GRAMD2B RAMP1 APOL3 TSPAN13 PACS2 NET1 P2RY6 CALCRL GYPC LYRM4 VAC14 PXN RAB32 RAB30 CLEC9A SNX3 RAB3IP TJP2 C1orf54 ERAP2 DAPK2 ENSA PTGES2 KCNJ2 ENPP1 FGD6 OSBPL9 CCND1 FAR2 BTLA PTK2 PSEN2 BCL6 H4C3 PLOD3 SLC24A4 SERPINF2 DYSF RAB33A ASB2 SEMA7A PPT1 NEGR1 SLC46A3 FHIP1B C1orf21 ZNF366 FLT3 CLEC4C PPP1R3G PPM1M TMEM260 ZNF296 MYO9A USP46 CHN2 CCSER1 CENPM TACSTD2 CXCL9 MTERF2 DBN1 DEF8 ICOSLG PSMB9 MYCL DST MSRB1 GSTP1 ACTN1 STMN1 FCRL6 MIIP MYEF2 DUSP4 BEND5 ZEB1 TYMS IQCE CCDC74A TPSAB1 TXN NBEAL2 RUSC1 CCDC71L PLK1 LDLRAD3 PELO TIFAB ST3GAL2 GAMT SLAMF7 STX3 SLC25A29 G3BP2 ZNF707 TMEM50B RNF8 FLNB PTGER3 GPR157 FAM3B ABL1 HSH2D CST3 SLC66A1 ADORA2B CCDC127 ITGAL GRAP2 CD226 CASP2 ISYNA1 UBE2C RAB7B SHISA4 CYB5R3 KLF8 PRSS3 NCKAP5 HLA-DOB DUSP18 GPER1 PPM1J BCL2L11 SCARF1 CYP2E1 RRM2 FAH CDK2AP2 GPT2 LPP TMEM97 ANXA6 GCSAM AURKB NCALD GNAO1 KDM1B ELOVL5 HDAC9 CLSPN SLC25A4 ICAM3 PLCD1 ITGB7 SLC9A9 NLRC5 CENPF SLC25A17 SLC35E4 CTNNAL1 SHTN1 CADM1 TLR3 FAM221A TCEA3 LRRCC1 STK32C HTT TLR10 QTGAL XCR1 TOX TMEM14A SERPINF1 HSDL2 ZDHHC18 CDKL5 ZNF516 MYC AIM2 ST3GAL5 LRRK2 SLCO5A1 DPP4 SNTB2 APOL2 MZT2A IDO1 EZH2 CPVL SDHA FMNL2 QPCT CBL RAB11FIP1 TPSB2 FKBP1B ANPEP BTBD19 CBFA2T3 PIM2 DHTKD1 DMD CSRP1 FRY REC8 DIPK2A LPAR5 PLPP1 ADGRG6 ZMYND15 VMO1 B4GALT4 ODC1 CENPU RMI2 HMMR KIFC1 RUBCNL SNX22 PIK3CB CLIC3 TAP1 CD38 MGLL MCM7 RHEX BATF3 TPX2 USP1 QPRT ARHGAP11B HMGB3 CLNK FARP2 VAV3 CNFN IRF8 TK1 FNBP1 FBXO27 LACC1 CCDC6 TRERF1 SFT2D2 PDE6G CLIC2 ACSS2 FZD3 NCOA7 SELPLG MAD2L1 NME4 PCLAF FUCA1 CDKN3 MGST1 KATNA1 CHAMP1 LRRC42 EGLN3 RAB29 CEP164 B3GNT7 LSM6 CLCN4 NAAA NAV1 MSL3 TSPAN33 PLEKHA5 CDK1 KIF16B TP53RK VCPIP1 TOP2A PAWR COMTD1 ECE1 CARM1 PARP3 SLAMF8 MAP2K6 IDO2 PLPP3 CDKN2C PRKAR2B CD59 CAMK2D BIK SLC9A7 EHD4 HMOX1 PPY ATP6V0A2 KIAA1958 DCTPP1 DGAT2 LAG3 CYYR1 PAK3 LIMA1 CRIP2 CDCA7 AP3M2 BCL2L14 MVB12B CENPW MYLK BMERB1 MKI67 ADISSP FAM135A MPEG1 CDKN2D TAP2 APOL1 CCNB1 POLA2 SLCO3A1 WARS1 SRP19 SPNS1 IRAK2 CCDC126 WDFY4 ASAP1 PRELID2 CDC20 ST7 MAGEF1 RGCC CENPE PMM1 SERTAD3 LGALS2 REPIN1 PNMA1 TGDS LRBA TSPAN2 DNASE1L3 KCNK6
Column: mmc3.xlsx-Other_DC_program-Unnamed_7

Genes (671): LIMS1 MALT1 PPP1R15B FHL3 LPXN FYB1 ENHO ATP11A FCN1 RHOB KCTD5 NFIL3 RAPH1 CLEC4E CTSA SRGAP1 MNDA RGS2 CEBPD MBOAT7 CLCN5 JAML C1QC ENG SPIB CLDN1 KCNAB2 CAMK1 HBEGF MSR1 CREB3L2 PDE3B RNFT1 CD300LF RASSF3 PRKCD RHOH USP36 SFMBT2 PPM1N REL CD44 TNFRSF1B RAB9A PHLDA1 PLAGL1 INSIG1 CYRIA PEA15 CCL3L3 GPR34 TOM1 PTGS1 RNF13 APOL4 SORL1 ADAM9 RASAL3 IER3 PALLD TYROBP GIMAP4 CCL20 ALCAM MAFF CDKN1A SUSD1 PHACTR2 CASP1 PURB DUSP6 MYL9 VCAN AGAP3 FBP1 RNF213 AFDN PAG1 KDM6B IFITM3 CSF1R SAV1 IFI44 LYST SNCA ATP13A3 TMCC3 IFITM2 DAB2 KCNMB1 ELL2 FPR3 TAGAP CREB5 CTNND1 NCF2 FKBP5 PIK3C2A NCOA4 AKR1B1 EBI3 RCBTB2 IL13RA1 PTPN1 HELZ2 IFITM1 EPB41L3 CREBL2 IL3RA ADGRE2 PLSCR1 MMP14 ETV5 BCO2 SAP30 CARD16 CPED1 DIAPH2 TGIF1 SPTY2D1 PRNP IRAK3 RHOQ MTR MCTP1 SMAP2 MMP9 PLXNC1 CCL22 CD300A CYBB CD2 PPP1R14A NLRP3 SH3BP5 CD302 B3GNT5 SYTL3 YPEL3 TOB1 IER2 CTSB MEF2C CD300E IRF4 MKNK1 MS4A7 GBP2 CHSY1 TCF4 SLC15A3 SESN1 MAFB AKR1C3 AZI2 GAPT LPAR6 TRIM14 DOK2 UPP1 CARD9 PPP1R16A NFKBIA HPGD PLIN2 SLC7A7 CA2 NAT9 RETN CD4 VPS37B SCARB2 RNF19B SLA HCAR2 ARRB2 MS4A4A ARID5B A2M CPM CEBPB SDS IL22RA2 STAC3 SIGLEC7 FOXO3 RPS4Y1 TSC22D1 CYBRD1 TNFRSF21 ADM THADA ITGA5 VSIG4 GPX7 FURIN UTRN HCST CD33 SKI TNFSF13B FAS TCHH MRC1 PPP1R3B FLT1 DNASE2 XAF1 ARRDC2 LATS2 ARHGAP24 SLC16A10 NINJ2 UTF1 JUNB SLC11A1 MGAT4A CCL17 PRDM1 PLXDC2 ASGR1 SRBD1 GHRL SLC40A1 ETHE1 MTSS1 SMIM3 LST1 RASGEF1B IL17RA RIT1 CLEC10A MMP19 ETS2 UBAC2 CD6 WDR55 CCL4 SLC16A3 ITM2B HAS1 GAS2L1 ATP8B4 GNAQ FOXN3 YWHAH NIBAN2 CLEC5A ASGR2 PTGIR PID1 BCL7A GATM ADAMTSL4 DEMA1 INSR MAML3 CACNA2D4 ZNF791 CSTA RNF130 OGFRL1 CD1B QSOX1 ANKH PRMT9 CACUL1 GALNT3 SEMA6B LILRB2 RHBDF2 ALOX5 PILRA NFKBIE LAIR1 SPP1 TTYH3 HIBADH LILRA1 CTSH TASL C4orf33 RASSF4 APOL6 EMP1 SH3KBP1 CCR7 ZEB2 NSUN6 CCR5 TNFRSF18 THBS1 GLUL SSBP2 HERPUD1 FCGR2A ATG4C PPARD LTC4S CD180 SNAI1 MACC1 MANBA CCDC50 GLRX PHLDB1 CLEC11A CLEC4A IL1RN FCER1G IRS2 ABHD12 ATP6AP2 MB21D2 MPHOSPH6 CCL3 IRF2BPL PHACTR1 ANKRD22 CCRL2 CASP4 TNFRSF4 CCL4L2 HSPBAP1 INHBA RGS16 HPGDS ANKRD28 NAMPT TIPARP NPC2 LGALS8 CAPG CH25H FCGR3A CCR1 SRD5A3 PLD4 ZNF331 ITPR1 AMPD2 COXFA4L3 ZFP36L2 DPEP2 PRAM1 MID1IP1 IL4R PROCR BCL2 SMIM30 KCNN4 DPYD TMEM51 AVPI1 KMO CD1E AXL NR4A3 IL1B CALHM6 GBGT1 DSC2 NUDT14 CD300C CHML GADD45G NUP214 TM6SF1 MXD1 CDIP1 FAM107B ATG7 HES4 CYB5D1 ST3GAL6 KYNU RCAN1 HYCC1 PTK2B ITGAX ERCC1 LAMP1 EREG MSRB2 BAIAP2 GK LGALS3BP CD1C NFKBIZ NECTIN2 RENBP PLAC8 PXK EVI5 ZNF267 MT1M EGR2 PRKCA LAMP3 P2RX7 SLC25A40 ITGAV TMEM71 CEP85L TNFRSF1A NAIP AOAH CYSLTR1 SIGLEC9 LILRB4 JMY SAMSN1 CD9 C1QB XXYLT1 ATP6V1B2 OPN3 VEGFA PDCL3 F13A1 C1orf56 ALOX5AP RIPK2 FCGR2B STX6 HVCN1 CXCL3 THAP2 SLC7A5 PIK3IP1 CXCL8 C3AR1 ARHGAP18 RBM47 GADD45B SNN RNF145 CD68 SLCO2B1 SUCNR1 PKIB DYNLT1 TMEM131L ITSN1 CLN8 ALG2 GBP4 CD1A PDK4 CD1D CREM ACSL1 LILRB1 MOB3B CD14 FCGR1A ABL2 CHRNE AGTRAP SWAP70 TMEM8B HNMT NR4A2 STAT4 RALA MMP12 IL10 SIRPA HSPA6 GIMAP7 PRKCH CATSPER1 ARRDC3 GSTM3 FOSL2 FNDC3B VCL CTSC ITPRIP EGR1 TNFSF9 NUDT3 CACNA2D3 MPZL2 CFP PDE4A CX3CR1 SDSL IL27RA CCDC170 AKAP12 TNFSF12 C3 P2RY13 DUSP22 ITPR2 CHST11 S100A13 CCR6 PLAU CDCP1 DDHD1 AREG CCL2 DHRS9 LRG1 FPR1 CEACAM4 LILRB3 PIGA NINJ1 IFI6 IFI44L PLEK2 ARHGAP26 N4BP2L1 SOD2 ATP6V0A1 COL9A2 LCP2 FOSB NRN1 SORT1 ID3 TRPM4 CCND2 FIS1 RTN1 PLEKHA1 HGSNAT IL1A SATB1 CD5 IL1RAP TREM2 XBP1 MEGF9 SRGAP2B EAF2 EPS8 PIP4K2A MS4A6A FGD4 PSTPIP2 PAPSS2 IGSF6 ITGAM OLR1 DENND6B BANP TFEC FAM43A CCDC107 DDX60L C12orf75 FRMD4B PLAUR GIMAP2 FCER1A NUCB2 ANKRD37 GZMB C1QA STX11 SLC8A1 IL7R SNX18 TGFBR2 ACOT7 OSM ADPRH IL1R1 LILRA5 DOCK4 G0S2 FMNL3 PTGS2 TRAF3IP3 SERPINA1 CMTM3 CD36 CD163 ACSL3 LRP1 ETV3 SERINC5 CD207 CXCL2 AFF3 SDC4 LPIN2 FILIP1L PIK3CD MILR1 FCGBP GBP1 STARD4 LMO2 ZFAND5 NFKB1 FXYD5 NHERF1 GABARAPL1 RFX2 TACC1 BTG1 DUSP5 IL12RB1 LITAF TREM1 ARID5A JDP2 BHLHE41 EIF2AK3 PRKAG2 MTHFD2 LRRC25 SLC1A3 DEPTOR RB1 HIF1A ZNF217 ASPH MT2A DENND3 TMEM176B ALDH3B1 IL18 SEMA4D STING1 TLR2 CSF3R ARL5B DAGLB GPR84 C5AR1 LRMDA ZDHHC7 CAVIN2 PNRC1 CD109 MPP1 S100A4 GEM SPTLC2 RNF125 ABHD15 S100A9 PMP22 IL1R2 WBP1L SCPEP1 TNFAIP3 SLC4A7 GPR183 CHD3 LYSMD2 CHKA SKIL RUNX2 WNT5A ATF3 TSPAN14 ZC3H12A CHD1 TMEM176A BAZ2B ARHGEF40 SRGN PTAFR HK2
Column: mmc3.xlsx-Other_DC_program-Unnamed_8

Genes (271): DHX58 CEP135 TRAFD1 CYTH1 ZNF260 FRMD4A IL6ST FSTL3 USP12 ACOT13 EBI3 PIK3CA RDX ZC3H7B SMOC1 ETV7 TBC1D8 LMCD1 AOC1 JADE3 PPM1K RASSF4 MARCKS RCL1 NDE1 TRAF1 LIMCH1 CXCL11 ANKRD55 CCL19 TNFAIP2 ENTHD1 BCL2L14 NAPB ERICH1 DSG2 SPPL2A ST3GAL6 RARRES2 RASGRF1 SLC22A23 IL12B CCL22 CSF2RB TNFRSF9 MERTK POGLUT1 SLC7A11 L3MBTL4 OPTN MAP3K6 CD70 CHD3 ST8SIA1 CEP350 IRF1 TLCD5 NRXN2 PLEKHG1 RNF150 PPP1R16B RAB9A BMAL2 MACROH2A2 SIAH2 FAM13A CDC42EP4 ZMAT3 TOGARAM1 P2RY8 IL4I1 ACHE NCCRP1 CD40 VTN MBOAT2 FAS SH3PXD2A RAPH1 ABCB10 SOCS2 EPSTI1 LRP8 ADTRP TFPI TXN MREG BICDL1 CCDC68 COL1A2 MYO1G CRLF2 POLD1 NRP2 SNN BMP2K HMSD GCNT2 NMRK1 GRSF1 SLC44A1 RABGAP1 STRIP2 TFPI2 HOPX BLVRA IGFBP4 ZNRF1 TNFSF4 NOS1 PVR NXPH3 NAA25 PSD3 ENO3 TRAF2 MELTF S1PR1 PDCD1LG2 SYNPO EPHX2 MARCKSL1 ASMTL TNFRSF11B SYNPO2 LRRC61 CXCL13 GJB2 NUAK2 RYK PTPRF MAP3K14 ANXA3 HLX IL32 PALLD CASZ1 MOSPD2 TRABD2A NABP1 VAV2 CCDC28B ANTXR2 DTWD2 ARAP2 IL21R NEK6 MMD TMEM150C TVP23A TCAF2 TMEM268 ANKRD33B CREBRF CCNG2 GRAMD1A ARHGAP10 CD200 TMEM176A DUSP5 BET1 ABCC4 IL7R KIF2A KLF5 MTSS1 ZHX2 CLPTM1 PTP4A3 GRK3 H6PD TRIP10 ATP11C WNT5B CXCL10 TPST1 TNFAIP6 SLCO5A1 SLC6A12 IL15 DNAH11 ARHGAP22 HIVEP1 CYB5A EPB41L4A TBC1D4 TNNT2 CBLB BTG1 TRAF6 ANO9 GADD45A UBD EDARADD DRC9 CASP7 GNG11 DCAF6 TNFRSF11A ISCU LY75 FXYD6 IZUMO4 SLC1A2 UPB1 CERS6 STK4 PRRG4 USP54 APOBEC3H TUBB2B RFTN1 GPR157 EPOP LAD1 CCDC81 MAP4K4 ZBTB10 CCR7 PLCL1 GBP4 CD274 ATOX1 HILPDA TIAM2 SINHCAF CFLAR SPRED2 IL6 DEPP1 KDM2B FSCN1 HBB SLC5A6 PTGIR LAMP3 FAM20A FARP1 LRRK1 FOXO1 MINK1 LUZP1 CBX7 TTYH2 CXCL9 TMCC3 CHST7 LYST ATP8A1 TUBB6 GADD45G HSPB1 RNF207 ADAM12 BIRC3 TMEM185A LYPD3 GPR153 GBP1 PLAAT3 TMEM176B CNN3 NUB1 NR6A1 SNX11 HAPLN3 RPS27L MGLL DAPP1 TREML1 RELB
Column: mmc3.xlsx-Other_DC_program-Unnamed_9

Genes (34): RBP1 FSCN1 MEST NID2 KCNJ8 CLDN5 C1QTNF6 RAMP3 LAMB1 PLXND1 INHBB DLL4 HSPG2 JUP ANKRD37 GPIHBP1 N4BP3 LAMA4 NOTCH4 PTN EDNRB LXN COL4A1 RGCC PMEPA1 PLOD1 IGFBP3 COL4A2 ADM KCNE3 RHOC MCAM MARCKSL1 COTL1
Column: mmc3.xlsx-Other_endothelial_program-Unnamed_1

Genes (24): TMEM176A CSRP2 IL6ST PLSCR2 TSPAN7 AQP1 TGM2 TMEM252 LRG1 TMEM176B SPINT2 C1QTNF9 ACKR1 VWF JAM2 MEOX2 FBLN5 CD36 CAVIN2 TGFBI EHD4 LGALS3 SELP HSPB1
Column: mmc3.xlsx-Other_endothelial_program-Unnamed_2

Genes (21): GNAS PTP4A3 EFNA1 CD34 SERPINH1 NOTCH4 TNFRSF4 COL4A1 MLEC INSR MMP2 RGS3 COL4A2 ARHGDIB SPARC C1orf54 PLVAP COL15A1 VWA1 FLT1 HSPG2
Column: mmc3.xlsx-Other_endothelial_program-Unnamed_4

Genes (42): RAD21 HMGB2 NAB1 ENTPD1 SUB1 CTLA4 PLSCR1 MCM3 SLC43A3 BUB1 GCNT1 ETFB ITM2A KCNK5 PSMD9 TNFSF4 PMF1 FUT8 ACOT7 PSMA1 SRGAP3 GZMA MKI67 LAG3 PSMB8 TANK TNFRSF9 IL2RB TIGIT NEDD9 PDCD1 MIS18BP1 TNIP3 HAVCR2 CSF1 LGALS3 SLC2A8 SDF2L1 EZH2 FABP5 TOX KLRC1
Column: mmc3.xlsx-Other_T_cell_program-Unnamed_1

Genes (40): LATS2 HLA-A DCC TCF4 B2M SFMBT2 DDB2 CR1 ZNF521 PDGFRB ZEB1 MET AXIN2 HLA-B SP140 LOX P2RY8 STAT6 BTK IKZF3 ERG WAS EML4 LTB TLL1 IRF4 PCDH17 JAK1 CDH11 CCR7 MSI2 IRF1 IL7R RBM10 MYH11 CBL PRKD2 PRF1 NFKBIE CD79B
Column: mmc3.xlsx-Other_T_cell_program-Unnamed_3

Genes (289): CDC14A SGPP2 LGALS3 OSR2 ISG20 TEC TMEM273 CXCL10 LRRC8C RANBP17 ZBED3 ITGB8 TRIB1 STAT3 PREX1 OXR1 PI4K2B RTP4 ART3 PLK2 PBX3 APOBEC2 PEX11A NAP1L3 GAS7 TCF4 DOCK7 STK39 HCRTR1 PAWR LAG3 LAX1 RNF128 GNB4 RYK LITAF TNFSF4 HMGB2 AHI1 CDKN2C SETBP1 GPR137B DUSP4 STX7 FAM81A ADAM19 CD7 PTGER4 ALCAM ANXA3 GCNT1 RGS16 VPS54 CCDC112 CEMIP2 VAMP8 SRXN1 CERS6 BHLHE41 DCUN1D4 MPP4 XCL1 HCK PRELID2 GJB2 TMEM170B CHST2 EGR1 UBASH3B HIP1 SRGAP3 ACADL ZC2HC1A SPIN4 RASSF4 FILIP1 GLCCI1 CHST12 PHACTR2 CD86 TOX2 TMEM163 GPRC5A ALS2 DOCK6 PERP STRN TNFSF13B EIF4E3 KCTD9 IER5L AKR1E2 ENTPD1 LMO1 RGS1 GLP1R CALCB IFI44 RSAD2 ZCRB1 HDC FGR PLXDC2 KIF5C GPR65 EOMES GPR155 CNTN5 PDCD1 OCIAD2 TCF7L2 NDNF ZBTB38 ITGAV FPR2 CD83 CD200R1 SCCPDH APAF1 RASGEF1A PLSCR4 OGFRL1 PARD3B CLGN CD38 MMD IL2RB TLR2 IL10RA CD302 SYT11 ITIH5 PRG2 PPFIBP1 GPR52 DCLK2 IL7 NCF1 IL10 SEC11C IFIH1 FRY CCRL2 RAB39B XDH GXYLT1 PLPPR3 ST6GALNAC3 CASP4 TJP2 LPCAT4 HECA CEP128 MYO1E PLSCR1 CORO2A ILDR1 CHN2 METAP2 CD244 PTPN13 PRR5L IFI27 TIGIT SV2C CXCR5 PLOD2 TNIP3 NAPSA PTGER2 SLC22A15 GFPT1 EEA1 SPRY2 ARL5A IKZF3 CCDC66 RBBP6 EIF2AK2 NEB FABP7 VCAN ICA1 MXD1 ATXN1 GPD2 ENPP1 CCDC146 THEMIS2 HSPA4L IL21 HSPA13 ENPP2 UMAD1 ATMIN SH3YL1 TXN RAB30 ILF3 FGL2 MEF2C AKR1B10 IRAK2 FAXC NENF GCA CELA1 AREG LTF LGALSL GRK3 PRDM1 TMPRSS13 PGLYRP1 B4GALT4 PCGF5 CTSC CASP3 S100A11 ABR APLP2 CTLA4 IL15RA NUPR1 DCLRE1C CDK6 TTN CRMP1 HMGN3 ACOT11 NDFIP2 FABP4 ASAP2 SLURP1 PXDN MAP6 NR4A2 PGRMC2 ENPP6 PLBD1 SGK1 KCNIP3 SAMSN1 JDP2 STK32C TCEAL9 GRB7 ANK3 CGGBP1 ARSB FAIM CIB2 MDFIC OPTN ASPRV1 SYK TWSG1 MMP8 MAP2 NAB1 SCLY CD14 FYN KIF13B LIM2 ZC3H12C NSMAF RIN2 LCLAT1 CHST11 OSBPL3 CDK14 SOSTDC1 TRPS1 SLCO4C1 IKZF2 TSGA10 MCUB TOX CD200R1L ALOX5AP PENK ENPP5 NCF2 FAM185A ZBP1 GZMK MKRN2 DZANK1
Column: mmc3.xlsx-Other_T_cell_program-Unnamed_5

Genes (197): H1-2 EBNA1BP2 RFC4 DTL HAUS4 GMNN SPC24 CDCA4 PKMYT1 MAD2L1 SHMT2 NME1 FH SCCPDH SPC25 NCAPH2 ACOT7 HAUS8 DPYSL2 KNTC1 H4C3 NABP2 TEX30 SMC2 DHFR UBR7 MCM6 RAD51 CCNA2 BIRC5 KNL1 MELK ATAD5 KIF2C CDCA5 RUVBL2 MXD3 TROAP MT1E ZWINT MCM4 HMGB3 KIF18B CENPN PLK1 TIMELESS VRK1 MRPL17 NUSAP1 MCM7 DUT AURKB CHTF18 CHEK1 H1-3 CDK4 CDCA3 PCLAF RPA3 CENPH CCNB1 POLD3 SNRNP25 KIF18A MYL6B LSM5 UBE2C ANLN WDR76 HJURP SHCBP1 PDCD5 CKAP2L POLD1 NCAPG2 RBBP8 TCF19 HIRIP3 STMN1 SSRP1 DLGAP5 GINS2 TTF2 POLA2 CCNF LMNB1 YEATS4 TYMS ACAT2 NUP37 NCAPH NDC80 CDCA7L RNASEH2A DCTPP1 NUF2 MRPS23 GGCT DYNC2I2 NCAPG KIF11 RFC5 NUDT1 CLSPN LRR1 RRM1 NSD2 DDX11 GGH MCM3 CENPE NCAPD3 RANBP1 RAD51C BUB1 HAUS1 MKI67 PRDX4 CENPM PCNA TK1 FEN1 MCM2 LIG1 PAICS ACTL6A ITGB3BP CCDC167 FANCD2 RRM2 ATAD2 ASPM FBXO5 SHMT1 EEF1E1 CDCA7 PRC1 TMEM106C HADH BOLA3 TIMM10 CKS1B CCNB2 ESCO2 SLC43A3 ORC6 FANCI POLR2H UNG TFDP1 DTYMK MAGOHB ICMT TOP2A PRIM1 AHCY SPAG5 CENPU CDC20 DNAJC9 RFC2 BLM BRCA1 MSH2 TUBG1 PAFAH1B3 MCM5 HELLS POP7 ANAPC15 FANCG KIF22 CDC45 CDKN3 CDCA8 CENPK TPX2 BRCA2 MRPL12 CDK1 APOBEC3B CENPF KIFC1 CDK2 KIF23 POLD2 ASF1B POLE RAD51AP1 USP1 CENPW UBE2T BUB1B MMS22L NCAPD2 PHF19 RACGAP1
Column: mmc3.xlsx-Other_T_cell_program-Unnamed_7

Genes (198): TBC1D4 FKBP4 JMJD6 CD82 PON2 ZFAND2A ZBTB1 RGS2 HSPA1A STAT5A NUSAP1 BANP C5orf15 FBXW11 ARPP19 APLP2 PRDM1 TRPS1 PDE3B GALNT2 EIF5 IL21R ARID5B SERTAD1 NAB1 TRIM13 TIGIT SNAP23 ADGRG1 TMEM140 CCDC141 STAT5B MTHFD2 DCTN6 HERPUD1 IGFLR1 RDH10 BPGM ZEB2 SYTL3 UBE2B GATA3 TGIF1 RANGAP1 AFAP1L2 DDX3Y BTG3 CRTAM SNAP47 TNFRSF18 SMAP2 SPPL2A TNFRSF1B DUSP10 PTPN11 FABP5 AZIN1 RALA SEMA4A CD2BP2 MYO7A PHLDA1 NFAT5 ATXN1 WHRN ICOS IRAG2 LAPTM4A GZMB GOLGA4 CHORDC1 AHSA1 HNRNPLL BIRC3 PPIL4 TNFSF9 ITPRIP PAG1 CTLA4 AKIRIN2 CNIH1 HSPE1 AHI1 UBE2F GTF3C1 SAMSN1 PDCD1 ENTPD1 LAYN NAMPT MTSS1 CHST12 ARL8B LAG3 HSPB1 TNIP3 TNFRSF9 SYT11 MSI2 TP53INP1 SYNGR2 RAB27A KIR2DL4 FAS BICDL1 ANXA5 RHBDD2 PAPOLA B3GNT2 VPS37B CARD16 ZC3H7A FUT8 BATF NSD3 CDK6 PMF1 GTF2B FXR1 RBPJ GEM ASXL2 TRIM59 GGA2 GALM CADM1 TCP1 HSPD1 KLRC2 NOP58 EED SAR1B TRAF5 HSPA1B SQSTM1 CACYBP CCND2 LYST TSPYL2 EZH2 SLC7A5 GSPT1 CKS2 NDFIP2 DNAJB6 RASGEF1B HAVCR2 SDCBP CREM NGRN PFKFB3 DNAJA1 TTN KPNA2 NR4A1 ZNF331 TOX MOB4 CXCL13 POLR3E PMAIP1 GOLIM4 CXCR6 NEU1 ACP5 DEDD2 HSPA4 METRNL TRIM26 FAM3C CCT4 STIP1 SEC14L1 MORF4L2 ETV1 FAM53B GPBP1 HBP1 DNAJA4 VCAM1 TANK RAPGEF1 PAM PELI1 RGCC HSPH1 FKBP1A IRF4 MCTP2 ARNT STAT3 AMD1 CD27 DUSP4 EIF4E FCRL3 BHLHE40 TMX4
Column: mmc3.xlsx-Other_T_cell_program-Unnamed_8

Genes (186): YARS1 SNAP47 ABI3 TMEM140 RHOC SLFN12L PPP1R18 CALCOCO2 SYNRG BCAS4 TIGIT DRAP1 LCP2 HLA-DQB1 IFI35 MPHOSPH9 HLA-DQA1 IFNG CASP4 OAS3 PHF11 TRIM14 ADAM8 ICAM3 CXCR6 DDX60 PYCARD IL2RB DAXX CXCR3 TRPV2 GOLIM4 CD84 HAVCR2 CHMP5 SLC25A45 TRAFD1 SIRPG SLAMF7 DTHD1 IRF9 GSDMD MUS81 GPR174 TMBIM4 CCL4 RGS3 BST2 CHFR PVRIG GIMAP2 KLRD1 TBC1D10C LSM2 PARP10 DNAJC4 MYO1F SIT1 PARP9 GZMH ATF6B SHFL STAT1 HLA-DMA APOL6 DENND2D EPSTI1 LASP1 GBP1 CHST12 ZNHIT1 LY6E HMOX2 SP140 ST8SIA4 JAKMIP1 IFI6 UNC13D SNX20 FCRL3 CCR5 RPS6KA1 RNASET2 SEL1L3 SLFN5 PRF1 SHISA5 CSK OASL IRF2 ACP5 POLD4 UCP2 CD63 CD38 PSMB9 XAF1 CTSC GIMAP6 CTSS HLA-DRB5 ARHGAP30 TOX PDCD1 FASLG GBP2 PPM1M GIMAP7 DGLUCY S100PBP APOBEC3D NUDT22 PYHIN1 UBE2F TRAF3IP3 WARS1 HLA-DPA1 MX1 GBP4 TRAF5 FKBP1A CTSD F2R RAB37 PSMB10 GZMA USB1 UBE2L6 SERPINB1 PTPN6 CYBC1 FERMT3 ABCA2 SAMD9L DTX3L IGFLR1 TMEM179B PCED1B NCKAP1L STAT2 CD27 PKN1 IFI27L2 ZBP1 UBA7 GPR171 LGALS9 GBP5 APOL2 RBCK1 IRF7 PPCS ARPC5L MPG GIMAP5 APOBEC3G CAPN1 CCL4L2 IKZF3 CYTH4 VAMP5 CMTM3 IDH2 SASH3 FUT8 ADORA2A TRAPPC1 GIMAP4 CCL3 CCL4L1 UBASH3A CASP1 GYG1 ISG15 PLAAT4 ITGB7 SLAMF6 ATP6V1E1 PLSCR1 OAS2 LAG3 PSMB8 ARHGEF3 HLA-DRA IFI44L SH2D3C
Column: mmc3.xlsx-Other_T_cell_program-Unnamed_9

Paper: PMC12357113 (part 3 of 3)
